Paper: PMC6670134
Source: Rummagene, which extracts columns of genes from supplementary tables. Genes are given as human symbols even where the study used another organism, and not in the table's order.

Column: 12864_2019_5976_MOESM6_ESM.xlsx-Additional_file_2-Unnamed_6
Caption: quality checks and normalization with at least 10X coverage by using pairwise analysis, 82,833, 132,**6**  Differentially methylated CpG sites in E. coli 3hpc compared to the unchallenged control group. (XLSX 55 kb)
Genes (417): A3GALT2 ACOT7 ADAMTS16 ADGRB3 ADORA2A ADORA2B ADRB2 AFG2A AGO2 AGPAT4 ALG11 AMZ1 ANKRD46 ANTXR2 APEH AQP2 ARHGEF16 ARL4C ARRB1 ARSI ARTN ATF1 ATP12A ATP2A3 ATP8A2 B3GLCT BANP BARHL2 BBX BCL11B BCL2L1 BCL2L12 BCL9L BECN2 BHLHA15 BRD2 C1QL1 C1orf174 CA7 CACNA2D2 CAMK2A CASKIN1 CBFA2T3 CCDC182 CCKAR CCN5 CCND1 CDC14A CDK9 CEBPA CEP20 CEP97 CFAP52 CFAP61 CHD7 CHST15 CLEC2L CMIP CNEP1R1 COL5A1 COLEC10 COMMD3 COPS2 CPEB2 CPLX1 CREBRF CSF1 CSF1R CSNK1D CTDSP1 CTPS1 CUX1 CYC1 CYP19A1 CYP2W1 CYP7B1 DACT3 DCTD DCTN1 DDC DDX20 DEGS2 DGAT1 DIDO1 DIP2C DIPK1C DLX5 DNAJB6 DNPH1 DPF1 DPYSL3 DPYSL4 DRC3 DRG2 DSCAML1 DST DTNBP1 DTWD1 DUSP7 DYNLL2 DYRK1A EBF4 ECI2 EFNA2 EGFR EGR3 EIF3G ELFN1 ENDOV ENKD1 ENTREP3 EPAS1 ERC1 ERC2 F2R FAM168B FAM76A FBLN1 FCHSD2 FCN2 FGF18 FHAD1 FLG2 FLT1 FOXF1 FOXL1 FUBP3 G6PC3 GAB1 GABBR2 GADD45B GAN GAS2L1 GAS7 GATA2 GATA3 GBGT1 GDNF GFRA2 GFRA4 GMDS GNAS GOLGA7B GPR12 GPR176 GPT2 GRK2 GRM4 GTF3C1 GUCA2A HFM1 HIF1AN HIRA HIVEP3 HMCN2 HMX3 HOXB9 HOXC4 HRH2 HSPB8 HTRA3 IARS2 ID3 IER5L IL9R INHBA INHBB INSIG1 INSM2 IRX2 ITGB1BP1 ITGB2 ITGB6 ITPKA JAKMIP3 KANK3 KCNG3 KCNN3 KCNQ1 KDM8 KIAA1614 KIF21B KIF25 KIF5A KIT KRT32 KRTCAP3 LARP1 LECT2 LEPROTL1 LFNG LHX1 LHX4 LHX6 LIMK1 LIMS1 LITAF LMTK1 LPCAT1 LRP3 LRRC8D LRRTM2 LTB LURAP1L LYN LYPD3 LYPLAL1 MAF MAP2K3 MAST1 MC1R MCOLN3 MCU MDFI MED10 MED13L MEX3A MEX3C MIF4GD MISP3 MMP25 MPHOSPH8 MROH9 MRPS22 MRPS23 MSRB1 MSX1 MTCL1 MTNAP1 MUC6 MYADML2 MYH9 MYO1B MYORG MYOZ3 MYPOP MYRIP MYT1L NAA20 NAA60 NAAA NAGS NDRG4 NECTIN2 NFAM1 NKX2-6 NKX3-2 NLRC3 NOVA2 NPY5R NR5A1 NRAP NRIP3 NRN1 NTSR2 ODF2L OR51Q1 OSBPL3 OSBPL8 OSR2 OTOS OTP PANK4 PAOX PAPOLG PAWR PAX5 PAX9 PBX3 PCBP3 PCMTD2 PDGFB PDPK1 PEX10 PFAS PFKP PGLYRP1 PHF12 PICALM PIGG PITPNM1 PKDREJ PLA2G4E PLPP4 PMVK PNP PNPLA3 POU3F1 POU4F3 PPARGC1B PPIC PPIP5K1 PPP1R9B PPP2R1B PPP4R3B PRDM12 PRDM15 PRICKLE1 PRKCI PRKCZ PRKD2 PRSS22 PSAPL1 PXDN RAB17 RABEP1 RASGEF1B RBFOX2 RBM38 RCVRN REM1 RFC1 RGS12 RGS9BP RINL RNASEH2B RNF227 RNH1 RNMT RPH3AL RPL3 RPLP2 RPP40 RRP12 RTL6 RUNX1 SBF1 SCEL SEC14L1 SEMA6A SFRP5 SH3TC2 SHH SIAH2 SLC12A7 SLC16A8 SLC1A4 SLC25A23 SLC25A29 SLC25A47 SLC26A1 SLC2A4RG SLC30A6 SLC38A10 SLC38A6 SLC39A11 SLC5A6 SLC9A3 SMPD2 SNPH SNTG1 SP9 SPTBN2 SRL ST18 STAP2 STK24 STRIP2 SUGCT SUPT3H SVEP1 SYNPO SYT17 TAC4 TAX1BP1 TBC1D22A TC2N TEAD4 TFAP4 TH THBS4 THSD4 TIAM2 TIMM50 TJP3 TLX1 TMCC3 TMEM114 TMEM132C TMEM184A TMEM184B TMEM51 TNFRSF19 TNFRSF25 TNIP1 TNNC2 TPCN2 TRAPPC12 TREML2 TRIM2 TRIM66 TRMT6 TSHZ3 TSLIG3A TTC19 TTC23L TTLL1 TTLL13 TTLL6 TUBB2B UBIAD1 ULK2 UTP15 VIPR2 WDR26 WDR37 WNT7B ZBTB16 ZC3H18 ZDHHC18 ZDHHC7 ZFR ZNF135 ZNF18 ZNF469 ZNF688 ZNRF4

Column: 12864_2019_5976_MOESM7_ESM.xlsx-Addtional_file_3-Unnamed_6
Caption: E. coli 24 hpc group and unchallenged control group (P < 0.01, Additional file **7**)  Differentially methylated CpG sites in E. coli 24hpc compared to the unchallenged control group. (XLSX 75 kb)
Genes (647): A1BG ACCS ACTN1 ACTRT2 ACVR1C ADAMTSL2 ADAP1 ADCY3 ADCY6 ADGRV1 ADM5 ADORA2B ADRA1A ADRA2C ADRB2 ADTRP AFDN AKR1E2 ALOX15B ANAPC7 ANGPT4 ANGPTL2 ANGPTL7 ANKRD40 ANKRD44 ANO1 AP5Z1 APC2 APOA1 APOB APTX ARAP2 ARHGAP23 ARHGAP32 ARHGEF33 ARL2BP ARMC7 ARPP21 ARTN ASB1 ASIC3 ASPDH ASPNAT ASS1 ATG9B ATP2C2 ATP6V0A4 ATP8B2 ATXN7L3B B3GLCT B3GNT4 B4GALNT1 B9D1 BAHCC1 BAIAP2 BAIAP2L1 BANP BARHL2 BBX BCL9L BEGAIN BMP4 BMP7 BMPER BNC2 BRAT1 BRD1 BRSK2 BTBD17 C1QTNF12 C1orf174 C2CD4C CA6 CA7 CABLES2 CACFD1 CACNB1 CACNG5 CALML5 CAMK2B CAMTA1 CAPS CARS1 CBR4 CCDC60 CCDC69 CCL2 CCND1 CCT4 CD22 CD58 CD81 CD93 CDC14A CDC42BPG CDC42SE2 CDCA7 CDH15 CDH24 CDH4 CDK5R1 CDPF1 CDX2 CEBPB CEP97 CFAP184 CFAP46 CHGA CHMP6 CHN2 CHRD CHRNA4 CHST8 CHURC1 CIBAR2 CLEC2L CLMB CLPTM1L CLUH CMIP CNR1 COL22A1 COL4A2 COL6A3 COMT CORO2B CPEB4 CPO CPT1A CPXM2 CRISPLD2 CRX CSMD1 CSMD3 CTNNB1 CXCL14 CYB5R1 CYP2S1 CYS1 DAPK1 DBP DCUN1D5 DDC DDX1 DEAF1 DEF8 DENND11 DENND2B DENND5A DEPP1 DES DGKH DGKZ DHRS3 DKK2 DLGAP2 DNAH17 DNAJA4 DNAJB6 DNASE2 DNMT3A DOC2A DOC2B DOCK1 DPYSL4 DRAP1 DRD4 DTL E2F6 ECRG4 EEIG1 EGR3 EIF1AD EIF3F EIF4EBP2 ELAC2 ELAPOR1 ELAVL2 ELAVL3 ELN ELOVL5 EMC8 EML6 EN1 EN2 ENDOV ENKD1 ENO1 ENOX1 ENPEP EPB41L4B EPHA10 EPHB2 EPHB4 ERC2 ERI1 ETS1 EXO1 EXOC3 EZR FAAH FAM168B FAM184B FANK1 FASN FBP1 FERMT3 FGF20 FGF8 FGFR2 FHIP2B FIGNL2 FLT1 FLT3 FLVCR2 FOXB1 FOXC1 FOXD1 FOXD2 FOXRED2 FREM3 GABRD GADD45G GAL3ST3 GALNT16 GAPVD1 GAS6 GATA3 GATA4 GATA5 GATA6 GCGR GCLM GDF7 GDNF GFOD1 GFRA1 GFRAL GLIS2 GNAZ GNB3 GNG13 GOPC GPR12 GPR176 GPR3 GPR45 GRB10 GRTP1 GSE1 GTF2B GTF3C1 GTPBP2 GUCA2A GUCA2B HAAO HACE1 HAO1 HBZ HCFC1R1 HDAC4 HDAC5 HDAC7 HES1 HES2 HES3 HIPK1 HIVEP3 HMCN2 HOOK2 HOXB2 HOXB4 HOXC10 HOXD4 HPN HTT IFITM10 IFTAP IGF2BP1 IGFALS IGFBP7 IL17RA ILKAP INSM1 IRF2BP2 IRF2BPL IRF8 IRX1 IRX3 IRX4 ISYNA1 ITGB4 ITM2C ITPR3 JAK2 KCNC4 KCNJ1 KCNMA1 KCNQ1 KDM4A KDM8 KIAA0232 KIAA0930 KIDINS220 KIT KLF6 KLF7 KLHDC10 KLHL29 KMT5B KPNA3 KRT32 LACTB LAMC1 LAMC3 LDLRAD3 LEMD1 LEP LGI2 LHX1 LHX2 LIMK1 LMTK3 LRRN4CL LRTM2 LY86 MACROH2A2 MADD MAP3K14 MAP4K5 MAP6 MAPK12 MAPK13 MAPK15 MATCAP1 MBNL1 MCF2L MCU MDFIC MED10 MEIOC MEIS3 MERTK MEX3A MEX3C MICU2 MIEF2 MIF4GD MMP20 MMP28 MOCS3 MRC2 MROH9 MSANTD1 MSI2 MTERF2 MTHFSD MTR MUC6 MXD4 MYBPHL MYC MYO16 MYO1B MYO1G MYT1L NAAA NAALAD2 NAT10 NAV3 NAXD NCF1 NCOA7 NDST1 NEFH NGEF NHLH2 NIPSNAP3B NKAIN1 NKD2 NLRC3 NOVA2 NPHP3 NPPC NQO2 NR2C2AP NR2F1 NR2F2 NR4A2 NRIP3 NRN1 NRTN NSFL1C NTAN1 NTNG2 NUDT18 NUP54 NXPH4 OGFR ONECUT2 ONECUT3 OR51Q1 OSBPL8 OTOL1 OTP P4HB PAFAH1B2 PAM PAOX PARP12 PARVB PAX9 PCBP3 PDE4C PDGFRA PDGFRB PDLIM4 PDPK1 PDPR PDX1 PEF1 PEX2 PFKP PGD PGLYRP1 PHACTR2 PHLDA2 PHTF1 PHYH PIAS1 PICK1 PIEZO1 PIGG PIGR PIMREG PISD PITX1 PITX2 PLA2G2C PLCH2 PLCXD3 PLD6 PLEKHH1 PLEKHM1 PNLDC1 POLA2 POLE4 POLR3E POMK POU2F2 POU3F3 PPFIBP2 PPP6R2 PRDM16 PRDM6 PRICKLE1 PRKCQ PRKG1 PRKG2 PRR18 PRR36 PRRT1B PRXL2B PSD2 PWWP2B PXDN QRFP QRICH2 R3HDM2 RAB11FIP4 RAB11FIP5 RAI1 RANGAP1 RAP1GAP RAPGEF1 RBM26 RECK RELA REM1 RER1 RFC5 RGS1 RHBDL3 RHEB RIC3 RING1 RIOK1 RIOK3 RIPOR3 RMC1 RNASEH2B RNF182 RORA RPA1 RPAP2 RPH3AL RPL6 RPS6KA2 RXRA SACK1H SALL2 SAMM50 SATB2 SCARF1 SCD5 SCN8A SCRN1 SCUBE1 SDF4 SDK1 SDR42E1 SEC14L1 SEMA6A SENP6 SERPIND1 SESTD1 SETD3 SF3B2 SGMS2 SGSM1 SH2B2 SH3BP4 SH3PXD2A SH3RF2 SIK3 SIM2 SIRAL2 SIX6 SKI SLBP SLC16A11 SLC22A4 SLC26A1 SLC26A11 SLC37A1 SLC38A10 SLC39A1 SLC43A2 SLC4A11 SLC6A7 SLC7A7 SLC8A2 SLC9A3 SLFNL1 SMARCA2 SMOC2 SMURF2 SNAPC5 SORCS2 SORD SOX11 SPAG6 SPATA20 SPMIP9 SPNS2 SPO11 SPOCD1 SRXN1 ST18 ST3GAL4 STAP2 STARD13 STIM1 STK10 STK32C STRA8 STX18 SUGCT SUPT3H SYNPO SYT6 SYT7 TAF8 TAFA5 TAL2 TANC1 TBC1D2 TBC1D22A TCERG1L TCF15 TCP11L1 TENT4A TERB2 TFF3 TGFB1I1 TH THBS2 THSD4 THY1 TIMM22 TLL1 TMEM114 TMEM181 TMEM201 TMEM33 TMEM45B TMEM59 TNFSF12 TNRC18 TONSL TOP3A TP53I11 TPO TRABD2B TRAF5 TRAP1 TRIB2 TRMT6 TSEN2 TSPAN9 TTLL8 TUBGCP3 TWIST2 UBE2G2 UBIAD1 UBTD1 UCP3 UPB1 UQCC4 USP36 USP49 UTP15 VASH2 VEGFA VPS45 WASHC1 WDR26 WFIKKN2 WNT16 WNT7B YWHAQ ZBP1 ZBTB46 ZC3H18 ZFHX3 ZFP69B ZFR ZFYVE28 ZIC5 ZMYM2 ZNF326 ZNF536 ZNF704 ZNF750 ZNF771 ZNHIT3 ZYG11A

Column: 12864_2019_5976_MOESM8_ESM.xlsx-Additional_file3-Unnamed_6
Caption: After quality checks and normalization with at least 10X coverage by using pairwise analysis, **8**  Differentially methylated CpG sites in E. coli 3hpc compared to E. coli 24hpc. (XLSX 71 kb)
Genes (630): AACS ABCA13 ABLIM2 ABLIM3 ABO ABTB2 ACBD7 ACOX3 ACTBL2 ACTR8 ADA ADAM21 ADAMTS19 ADARB1 ADARB2 ADCY4 ADCY7 ADCY9 ADGRB3 ADPRH AFAP1 AFAP1L1 AGAP3 AGPAT3 AGTPBP1 ALKBH4 ALOX15B ALPK3 AMIGO1 AMOTL1 AMZ1 ANKRD11 ANKRD35 ANO1 AP2S1 AQP2 AQP9 ARFGEF3 ARHGAP23 ARHGAP39 ARHGEF17 ARID5B ARL14 ARMC5 ARMH4 ARPC5L ARRDC2 ASB1 ATG4D ATP1A1 ATP2B2 ATP4B ATP6V1B2 ATP8A2 B3GNT4 B3GNT8 B4GALT2 BAHCC1 BANP BARHL2 BCAS3 BCL10 BCL3 BEND3 BFSP1 BICDL2 BMPR1B BOD1L1 BRD1 C11orf42 C1QL4 C1QTNF1 C1QTNF12 C1S C2CD2 C2CD4C C2orf72 CA7 CACNA1H CALB2 CALCOCO1 CALY CAMSAP2 CAPN10 CARMIL3 CASZ1 CATSPER3 CBL CBX6 CCDC136 CCK CCM2 CCND2 CCNL1 CCR7 CD82 CDH2 CDH4 CDHR5 CEBPE CENPF CEP104 CEP20 CFAP157 CHLSN CHURC1 CIAO3 CIB4 CIBAR2 CIPC CLEC1A CLIC4 CLMP CLNS1A CLXN CNN3 CNPY3 CNTNAP4 COCH COL12A1 COPS7B CORO2B CPT1A CPZ CRY2 CSNK1D CTSA CTSL CWC27 CYB5R1 CYC1 CYGB CYP26A1 CYP26B1 CYRIB CYTH3 DAZAP1 DBNL DCPS DDIT4L DENND2A DENND2B DGKD DHH DHX37 DLL4 DMBX1 DMRTA2 DNAH17 DNAH9 DNAJB6 DNAJB8 DOC2B DPEP1 DPYD DPYSL4 DRAP1 DSCAM DTX1 DTX3 DUSP4 DUSP8 DYNC1LI2 DYSF ECEL1 ECI2 EDAR EFHB EGFR EGLN3 EIF3G EIF4EBP2 ELOVL2 ELOVL5 ELOVL7 EMX1 EP300 EPB41L4B EPHB2 EPHB3 ERLIN2 ERRFI1 ESAM EVX1 EXOC2 EXOC6B F2RL3 FAF1 FAM114A2 FAM163B FAM20C FAM43A FAM76A FAM81A FAM81B FANK1 FBXL2 FBXO22 FBXO39 FEV FHDC1 FHIP2B FIGNL2 FLVCR2 FOXA2 FOXC1 FOXF2 FOXQ1 FREM3 FRY FURIN GALNS GAMT GCGR GCLM GFRA2 GJB2 GJB3 GJB5 GLTPD2 GMDS GNAS GOLGA7B GOLT1B GPCPD1 GPD2 GPI GPR137 GPR155 GPR39 GPR45 GRAMD4 GRIA2 GRK5 GSE1 GSTO2 GUCY1A2 H3-3A HDAC4 HDAC7 HELZ2 HGFAC HIC1 HIPK4 HIVEP3 HJV HK3 HMBS HMCES HMGA1 HMGXB3 HMOX2 HOXA2 HOXA3 HOXC4 HOXD3 HSD3B7 HTRA3 IER5 IER5L IFITM10 IFTAP IGF1R IGF2R IKZF5 IL17C IL17D INAFM1 INSIG1 IQSEC1 IRX1 IRX2 ITGB1BP1 JAK2 KATNIP KCNAB2 KCNC4 KCNJ9 KCNQ1 KCNQ4 KCNV1 KDM8 KIAA1217 KIAA1614 KIF5B KIT KIZ KLHL29 KLHL35 KMT5B KNCN KPNB1 KRT18 LAPTM5 LAT2 LEPR LFNG LHX9 LIMCH1 LINGO4 LMBRD2 LMNTD2 LPCAT1 LRP3 LRPAP1 LRRC20 LRRC45 LRRN2 LSP1 LTC4S LUC7L LY75 LYL1 LYST M1AP MACROH2A2 MAFA MAP2K3 MAPK8IP1 MARS2 MAST2 MC1R MDFI MED13L MEIOB MEIOSIN METTL8 MEX3D MGAT5B MGMT MIB2 MKNK2 MKRN1 MKX MLANA MLNR MLXIP MMP15 MMP23B MOB2 MOV10L1 MPG MPP2 MPPED1 MROH9 MRPS18B MRPS35 MTERF4 MTOR MTSS2 MXD4 MYADML2 MYO16 MYO1B MYOG MYPOP NAPA NAV1 NAXD NCK2 NDUFA10 NELFCD NGFR NHERF1 NKX1-1 NKX3-2 NKX6-2 NLK NOCT NOVA2 NPHS1 NPY5R NRIP3 NRN1 NT5DC2 NTM NTSR2 NUDT18 NXN OGFR OPALIN OR6S1 OSBPL3 OSBPL8 OTP P2RX7 PANK4 PBX1 PCDHGC5 PCF11 PCSK6 PDE2A PDE6A PDE8A PDPK1 PDZRN4 PFN2 PGLYRP1 PGM3 PHAF1 PHTF1 PIGG PIMREG PIRT PITRM1 PKN2 PKP3 PLA2G4E PLCB3 PLCH2 PLEKHB2 PLEKHG4 PLEKHG5 PLET1 PLXNA2 PNKP PNPLA3 POFUT2 POLD3 POU3F3 POU6F2 PPFIA1 PPP2R2C PRDM15 PRKD1 PROB1 PROX1 PRR5 PRSS56 PSMB4 PSMD14 PSMG3 PSTPIP1 PTBP2 PTGES PTPRF PTPRH PTPRT PXDN QKI RAB29 RADIL RAE1 RAI1 RALGPS2 RAP1GAP2 RBCK1 RBFOX3 RBPMS RCC2 RFC1 RGS2 RILPL1 RIPK1 RNF17 ROCK2 RPS6KA2 RPS6KA4 RRAGC RRP1 RSPO3 RXRA SACK1H SAP18 SARDH SBF1 SCN3B SCN8A SCNN1B SCNN1G SCPEP1 SDK1 SEC14L1 SETDB2 SF3B1 SFMBT2 SH2B1 SH2B2 SH3BP2 SH3D19 SH3GLB2 SH3PXD2A SH3YL1 SHISA4 SIM2 SIPA1 SIX3 SLA SLC1A4 SLC22A1 SLC25A19 SLC26A9 SLC27A2 SLC29A4 SLC2A8 SLC30A1 SLC30A6 SLC38A10 SLC5A7 SLC60A1 SLC7A1 SLC7A6 SLCO4A1 SMAD7 SMARCA2 SMCO4 SMOC2 SMPD1 SMPD3 SMUG1 SNED1 SNX10 SOAT2 SOD3 SORBS3 SOWAHB SOX11 SPINT2 SPSB1 SPTBN2 SRRM5 SSBP3 ST18 ST3GAL3 STC1 STK32C STRIP2 STXBP4 SUGCT SUN2 SYNGAP1 SYT13 SYT5 SYT9 SYTL3 TAFA5 TAL2 TAX1BP1 TBC1D22A TBC1D30 TBX15 TBX2 TBX5 TCF12 TCF7 TCOF1 TELO2 TERT TEX2 TGIF2 TIMM22 TLX1 TMCO4 TMEFF2 TMEM101 TMEM114 TMEM147 TMEM174 TMEM266 TMEM50A TMEM65 TMEM72 TMPRSS9 TNN TNNT2 TP73 TPH2 TPM1 TRAF1 TRERF1 TRIB1 TRIM2 TRMU TRPM7 TRPV4 TSPAN18 TSPAN4 TSSC4 TSSK2 TSTD2 TTC39A TTC9B TUBGCP2 TXNRD1 UBN2 UBTD1 UBXN1 UCK1 UCP3 ULK2 UNCX USP40 UTRN VAPA VIPAS39 VIPR2 VRTN VSTM2A WDR1 WNK2 WNT11 WNT7B WWOX XYLT1 ZC3H18 ZC3HAV1 ZFAND3 ZFAT ZFHX2 ZFP36L1 ZFYVE26 ZHX3 ZIC5 ZMIZ1 ZNF174 ZNF23 ZNF394 ZNF407 ZNF423 ZNF469 ZNF484 ZNF516 ZNF536 ZNF644 ZNF649 ZNF704 ZNF750 ZNF76 ZNF821 ZSWIM1
